Paper: PMC10999039
Gene lists read by software from the paper's tables and supplementary files (Rummagene). Names were converted to human gene symbols, whatever the organism studied; row order is not kept.

Column: WJD-15-392.nxml-Table_1-FGFs
Genes (17): FGF1, FGF10, FGF11, FGF14, FGF16, FGF17, FGF18, FGF19, FGF2, FGF20, FGF22, FGF3, FGF4, FGF6, FGF7, FGF8, FGF9
